Gene lists read by software from the paper's tables and supplementary files (Rummagene). Names were converted to human gene symbols, whatever the organism studied; row order is not kept.

Genes (591): SLC39A11, GRN, TRPM7, EPB41L3, SYP, SLC1A6, MMP12, PDC, PON2, SRCIN1, INHBA, TRIM68, CCS, SCAF4, KCNIP4, CYP1A2, MAPT, ADD1, CDH22, GRIA4, FGGY, BTBD10, TAF12, ADAR, PPARG, SPG11, LGALS1, OR51E1, ROS1, S100A6, ARAP2, DIAPH3, TMC3, TOX3, HLA-B, DERL1, PRPH2, ALS2, GSK3B, DOC2B, ERBB4, PCSK2, OLFM4, STAG2, MYL6, SNCG, OR52I1, NTNG1, EPHA3, MMP3, ITGA2, MACROD2, SLC33A1, KIAA0586, BPTF, RRM2, NGF, NLGN1, CDCA7, TGFB1, RALB, UPF2, PKHD1, VAPB, HEYL, CTDP1, CYP2D6, SPAST, ADAMTS16, BDNF, B3GNT3, TRIM21, HSPB1, CSNK1G3, MAP3K5, MACF1, PVR, NPPA, MAP1S, C2CD4A, SRSF7, ATXN2, LOX, ZNF746, DYNC1H1, OR52M1, PSEN1, SQSTM1, LRRC4, YWHAQ, HSPB2, VPS54, EXO1, AFF1, GRB14, CCL2, TRIT1, CATSPERT, DEFB112, DPP6, STC2, XIAP, APEX1, CAMK1G, CHKB, CDH13, CHRNA3, DISC1, SH2B3, CD1E, LDLR, MAP3K8, OR52K1, POF1B, SLC1A3, KIFAP3, LRRK2, LPA, CASP1, HRK, CNTN6, OTOA, UTRN, ZNF142, CNOT2, ZNF496, APOB, YWHAZ, GRIN2A, PPIA, GSTO2, AOX1, ACTR5, PSMA6, TXNL4A, GRM5, NETO1, NOP56, SATL1, PON3, RASGRF1, NTF3, TBC1D5, HAAO, PCP4, PEX11A, MECOM, MMP1, DUSP19, KCNMA1, DOCK1, NPS, STX17, CLNK, TMEM106B, CDH10, RBMS2, TSHZ3, LAMA3, SGK1, MT3, MTF1, FIG4, LPL, FMO1, OPTN, PDE10A, GLG1, ANXA6, TIGD4, PNPT1, EPHA4, SRGAP3, SORT1, NLRP4, ANK1, APOE, CYP1A1, COLGALT1, OR52B4, NIBAN3, MAN1A2, LIAS, SNRPN, ADRB2, DCP1A, HSPB3, LMNB1, SLCO4A1, MAOB, MIF, RNF14, FOLH1, CLU, NPBWR1, UBQLN1, SYT9, SCYL3, RPA4, GSR, WNT5A, SPP1, GDA, OXCT2, FGB, TYMP, PRKN, CDK5, LUM, PGF, NAIP, PTGS2, HDAC1, PON1, DLGAP1, CYP27A1, ITGB3, B4GALT6, RBFOX1, GAP43, SUGP1, RET, CD68, USP6NL, UNC13A, GRIK2, RNASE2, GALM, FMR1, BSCL2, PAWR, KCNN3, TSPO, HPCAL4, MPZL1, RNF144A, APOC3, PTPN13, INSYN2A, ATXN1, VCP, TXNRD1, EPG5, CETP, MPP4, ADAMTS14, INTS4, TRPM2, ST3GAL3, PTBP3, GALNT1, DNAJB1, ADARB1, HNRNPA3, PPIE, SHROOM3, SCN7A, S100B, GDNF, APP, PFN1, MAP2K5, FMN2, AIF1, CNTFR, ANG, STK36, KDR, SLC1A1, GNAL, KDM4A, AGBL4, LEP, HECW1, DSG2, ATF3, KIF5A, AGT, BMP8B, COMMD10, TRIM2, HPGD, TRH, BCL2, NRXN3, MTHFR, FBXO8, GRM1, PIGL, TNFSF13B, SHISA2, SEMA6A, SLC10A6, SHB, GSS, ZNF777, ALS2CL, EIF2AK3, GRIN2B, F5, MYLIP, PDZRN4, GAN, CRYM, CST7, ANKRD2, CD28, RDH14, UBN1, CABIN1, UPF3A, PPIF, TGM1, GRIA1, NBEAL1, GRIK1, RRM1, INSL3, ZNF519, CYP2C19, SIGMAR1, TAF15, CENPV, NOS1, VAPA, DHX57, LIF, IGFBP2, EPO, TNFSF11, TAFA5, PARD3, PINK1, CHRNB4, FEZF2, IL2RA, IGF1, STC1, OMA1, NOX4, GRIA3, CNTF, CPNE4, SIPA1L2, WNT10B, IGFALS, GLUL, PAG1, CYP2C9, XRCC1, DBNL, NKRF, CNDP1, AKAP13, PDGFB, ANGPTL4, CHGB, RAB5A, SLC11A2, ELP3, PRNP, ABTB3, TCEA1, ARHGEF2, ITPR2, TREM2, FAM9B, GLS, SLC1A7, CTRL, TIAM1, SOD2, SOX5, MAP4K3, VDR, HGF, NPHS1, SLC18A3, CAV1, CST3, IL18BP, MSX2, LRRTM1, ZSWIM7, ZNF512B, OGG1, EWSR1, ROBO4, CHRNA4, RTN4, NUDT6, MATR3, OR52K2, CYCS, NOS3, ZFP64, EFEMP1, PABPC4, SETX, RAPH1, CUBN, MT2A, DPH6, HDAC6, CHAT, ADARB2, CPZ, SPTB, NELL1, INA, CNTN4, DLEU7, PTPRF, CARF, DMD, ARFIP1, F2, CYFIP2, OR52I2, ARSG, NOS2, NIPA1, IFRD1, GNB3, SELE, FANCD2, ADRB3, RAMP3, TRIM49, CR1, M6PR, GART, CYP4F2, APAF1, RECK, STRADB, SLC27A1, MAG, FOXF2, MT-ND2, SUSD2, TMOD2, HMOX1, CP, SOD1, RAB3GAP2, OR51D1, LAMA2, LTA, ICAM1, TARDBP, KLF3, PNKD, NUP98, RUFY1, PARD3B, CASP3, NEFL, SLC25A52, ZNF704, HUS1, FAM117B, CDC5L, FCHO1, NT5C1A, NIF3L1, P4HB, KEAP1, NEFM, BMP8A, TRAK2, BUB3, NEFH, GEMIN6, LIPC, SRGAP2, ZNF385B, ICA1L, F7, DHFR, PPP4R3B, MORN2, NXNL1, SLC66A2, PARK7, HSPA8, FXN, ARHGAP18, DPYSL3, CRYAB, PRPH, ADAM10, RD3, SLC1A2, WDR93, TLR3, KCNG2, PIWIL2, TTLL4, DPYD, IGFBP5, TP53, AGTR1, GRIA2, NCAM2, CYBB, BCL6, HNRNPA1, PTGER2, ATXN3, CDC42, GSTO1, PCSK5, SCNN1A, SMN2, CHMP2B, PGM3, FLACC1, LHFPL6, BCAS1, APOA4, ANKS1B, ENPP1, SOS1, MMP9, CAPN3, CYP3A4, TTR, TRIM77, MAL2, TAB3, HSF1, NGFR, PGLS, HSPB8, P3H3, UCP3, ISG15, NTMT2, HNRNPA2B1, GFAP, HTT, DAO, PDE4B, SUSD1, KIAA0513, ELAVL2, TNF, SERPINE1, DCTN1, JAK3, GPR162, BCL11B, PPARGC1A, AR, PICALM, EOMES, CREBBP, RNF19A, TXNL1, TRAPPC8, GFRA1, NFE2L2, CRIM1, PVALB, ELF5, SPG7, HEXA, RBMS1, UGCG, PPM1K, JRKL, NTRK2, UBE2H, HS3ST3A1, NES, SNCA, HFE, SRR, TGM2, CHAMP1, ALAD, EXOC4, IL1RAPL2, SELL, RCC1, NTRK1, IFNK, LY6E, UBQLN2, KCNS3
Column: pone.0268159.s001.xlsx-ALS_lists_all_proteins-GeneName
Caption: of ALS gene/protein associations were aggregated to yield a total list of 656 proteins–see **S1 Table**  ALS-gene list-new support.(XLSX)  Click here for additional data file

Genes (144): BDNF, GRIN2B, MMP1, TTR, YWHAQ, LIPC, TNF, APAF1, PPIA, HTT, OPTN, HS3ST3A1, F2, LPA, DERL1, GRIK2, CDH10, CST3, ARHGEF28, GRIA2, TARDBP, HSPB3, EPHA3, DLGAP1, SCN7A, CHRNA3, NOS3, GRM5, NETO1, CDH13, SCNN1A, LPL, XIAP, SNCA, MAG, DMD, BCL2, EXOC4, GRIA4, NTRK2, HSPB8, TGM1, CNTF, CAV1, PSEN1, CCS, NPBWR1, EPB41L3, PARK7, APOA4, RUFY1, CHRNA4, DSG2, TP53, PTGER2, SQSTM1, PTPRF, RNF19A, NOS2, BCL11B, PPARG, CRYAB, LDLR, HNRNPA1, PRKN, TGFB1, FUS, CHGB, GRIK1, APP, CYCS, IGF1, ATXN2, APOB, APOC3, CDK5, HECW1, CLU, GRIA1, MAPT, LRRK2, NEFH, HNRNPA2B1, IGFBP2, UBQLN2, HDAC6, DNAJB1, KCNN3, NEFL, P4HB, ATXN3, MT2A, VAPA, HSPB2, CSNK1G3, M6PR, PRNP, CHRNB4, GFAP, CETP, UBQLN1, HSPB1, CASP1, GRIA3, KCNIP4, TXNRD1, ADRB2, NGFR, H2AP, EPHA4, GRIN2A, NOS1, KCNMA1, SPP1, IGFALS, VCP, NTF3, MYLIP, TGM2, SLC1A2, PTGS2, CNTN4, APOE, ADAM10, VAPB, SORT1, NTRK1, DCTN1, CNTFR, EFEMP1, ADD1, SOD1, MAP3K5, RASGRF1, CASP3, IGFBP5, GRN, GRM1, NEFM, RTN4, SGK1, PINK1, PSMA6, NGF
Column: pone.0268159.s001.xlsx-Network_support-GeneName
Caption: of ALS gene/protein associations were aggregated to yield a total list of 656 proteins–see **S1 Table**  ALS-gene list-new support.(XLSX)  Click here for additional data file

Paper: PMC9109932
